Paper: PMC6525733
Gene lists read by software from the paper's tables and supplementary files (Rummagene). Names were converted to human gene symbols, whatever the organism studied; row order is not kept.

Column: IJMS-44-236.nxml--Gene
Caption: 8 genes in which regulatory capacity was established using data from the Regulome Database (**table 2**)  List of the studied SNPs with localization and the Regulome Database scoresCXCR4CD80CPPACRGCD69CD4CD79AHCST
Genes (8): CD4, CD69, CD79A, CD80, CP, CXCR4, HCST, PACRG
